Paper: PMC12766545
Source: Rummagene, which extracts columns of genes from supplementary tables. Genes are given as human symbols even where the study used another organism, and not in the table's order.

Column: DMCN-68-251-s005.docx-0-ABCC8
Genes (12): RBFOX1, VIPR2, KLF7, KCNJ11, FHIT, SHANK3, LSAMP, CNTN4, PTPRN2, CTNNA3, TLCD3B, GAP43
